Paper: PMC8236863
Gene lists read by software from the paper's tables and supplementary files (Rummagene). Names were converted to human gene symbols, whatever the organism studied; row order is not kept.

Column: Table_6.DOCX-0-Gene_name
Caption: LUSC patients. Using the cut-off threshold of Cox P < 0.05, a set of 4**6**  Click here for additional data file
Genes (47): UGT2B17, ERVV-1, AADACL2, IL17REL, SMLR1, SCG3, ERVV-2, LRRC3C, FOXH1, CHRNA2, FTCD, OLAH, TRIM58, KRTAP19-1, ECRG4, CIMIP1, TUBA3C, ADGB, TAS2R50, OR2T8, HMHB1, HSPB3, KCNB2, INSM1, TMEM212, UGT1A10, MSGN1, SMIM32, ODAM, SMCP, SERPINB12, RCVRN, KCNH6, CYP2A7, C4orf51, CRB2, TRIM36, ARMC3, PCDHA10, CDA, GIP, IGFL3, PRSS12, CLEC18C, CSN3, GARIN1B, MYOG
